Paper: PMC12663350
Source: Rummagene, which extracts columns of genes from supplementary tables. Genes are given as human symbols even where the study used another organism, and not in the table's order.

Column: 41467_2025_65935_MOESM7_ESM.xlsx-Figure_1m-Unnamed_1
Genes (12): IL6 CCL11 TALDO1 CTSG IL11 LIF MMP3 SERPINB2 IL33R PTGS2 IL3RA IL18RAP

Column: 41467_2025_65935_MOESM7_ESM.xlsx-Figure_7a-Unnamed_2
Genes (7): F5 F3 F9 F2 ATP5PF F8 F7
